Paper: PMC8655027
Gene lists read by software from the paper's tables and supplementary files (Rummagene). Names were converted to human gene symbols, whatever the organism studied; row order is not kept.

Column: 41419_2021_4432_MOESM5_ESM.xlsx-literature_gene_annotation-Gene_name; 41419_2021_4432_MOESM5_ESM.xlsx-literature_gene_annotation-ENSEMBL_ID_human; 41419_2021_4432_MOESM5_ESM.xlsx-literature_gene_annotation-Homo_sapiens_GRCh38_90_gene_id; 41419_2021_4432_MOESM5_ESM.xlsx-literature_gene_annotation-Homo_sapiens_GRCh38_90_gene_name; 41419_2021_4432_MOESM5_ESM.xlsx-literature_gene_annotation-Mus_musculus_GRCm38_75_and_90_human_match
Caption: Full gene list in Suppl Fig 5
Genes (92): POLR1B, CSNK2A3, RPL5, RPS14, CSNK2A1, RPS29, PCNA, SBDS, NOL12, UTP4, NHP2, RPS17, TOP1, MYO1C, LTN1, EXOSC8, ERCC6, RPL27, POLR1G, TENT4B, NUCLEOLIN, RPL10, TAF1A, RPL35, DIS3, EXOSC1, FBL, DNAJB1, DHX15, EXOSC7, GTF2H5, ISG20L2, RPS19, ERCC3, RPL11, EFL1, GTF2E2, NOP10, RPS10, TAF1D, EXOSC10, TOP2A, POLR1E, GTF2H2, ERCC2, POLR1C, RPL26, RPL31, EHMT2, RPS23, RRN3, TRIM28, RPSA, TAF1B, GPATCH2, RPL18, GTF2H1, TSR2, TCOF1, GTF2H4, RPS27, RPS28, POLR1A, RPS15A, EXOSC4, RPL15, XRN2, DKC1, RPL35A, UTP23, XRCC6, NOB1, UBTF, EMG1, XRCC5, RPS26, NPM1, DNAJC21, PARN, EXOSC5, TAF1C, BMS1, DDX21, RPS24, CSNK2A2, REXO5, CSNK2B, KAT2B, RPS7, GTF2H3, ERI1, FCF1
